Paper: PMC11354381
Gene lists read by software from the paper's tables and supplementary files (Rummagene). Names were converted to human gene symbols, whatever the organism studied; row order is not kept.

Column: ijms-25-08669.nxml-Table_3-Gene
Genes (7): EZH2 CUX1 WT1 NF1 RUNX1 CBL DNMT3A
